Paper: PMC4626126
Gene lists read by software from the paper's tables and supplementary files (Rummagene). Names were converted to human gene symbols, whatever the organism studied; row order is not kept.

Column: mmr-12-05-6990.nxml--Gene
Caption: then extracted, purified and subjected to qPCR analysis using the primer sets provided in **Table III**  List of quantitative polymerase chain reaction primersCOL5A1CTGFITGB2KAL1LAMA3MMP2MMP7MMP12MMP13SPARCTHBS3VCAN
Genes (12): ANOS1 CCN2 COL5A1 ITGB2 LAMA3 MMP12 MMP13 MMP2 MMP7 SPARC THBS3 VCAN
